Paper: PMC5640655 (part 1 of 3)
Gene lists read by software from the paper's tables and supplementary files (Rummagene). Names were converted to human gene symbols, whatever the organism studied; row order is not kept.

Column: 41467_2017_1077_MOESM6_ESM.xlsx-SX-Unnamed_1
Caption: b, c, excluding the maternal endometrium. The red line indicates a delta beta of −0.**3**  Supplementary Data 3
Genes (420): NR0B1, CNGA3, ANGPTL8, TFAP2A, PTF1A, KRT34, CCDC81, BCL2L15, APOL1, CELF5, DOC2A, LAMP3, KRT6C, USP10, MGAM2, KCNE1, BHMT, CYP19A1, AIDA, CRH, SYNPO2L, ZPLD1, LPL, PAPPA2, NUAK2, SMIM10L2B, SPSB4, KRT3, CD1A, MUC7, SAMD15, IL18RAP, CHRDL1, SYT8, CAPN3, KRT8, SMTNL2, IKZF2, DUSP5, CRYBA4, FGFR4, MC2R, REG1A, MNX1, GNLY, HOXB13, ITPRID1, SLC26A4, PRSS12, CHST5, SLC52A3, GPC5, CHRM1, CCER1, RORC, ACSL6, RXFP1, IGDCC3, UTS2, RAB33A, SLC16A12, CST6, DIO2, KRT6B, ALX4, RSAD2, SFRP5, BNC1, CCK, PITX1, HCAR3, NPPB, TMIGD3, SCIMP, SHISA2, USF1, KISS1, SCTR, MYBPHL, KIF24, CTRC, RHOH, ENAM, KIF12, CCDC120, KCNN2, SDHA, STXBP5L, PEX6, RANGRF, KCNE2, MAGEL2, DSG1, HES2, HR, LAMA3, LCE1C, CKM, OTOP3, SLC24A5, PRTN3, TFF2, LEFTY1, ADGRE5, CRNN, MX2, WEE2, NR1I3, SPINT1, CHCHD10, AKR1B10, SGPP2, HPN, MYOZ2, NR5A1, CASQ2, DNASE1L3, VSTM4, CRHBP, TNS4, SYPL2, REG3G, KIF19, CYP2D6, CIDEA, PPDPFL, CDHR5, PLIN1, LRRC25, PRSS1, CD3G, TNFSF9, ZFP37, CRISP3, ZNF160, PSG11, PIK3AP1, ARMH1, HLA-C, MYH15, KCNS1, ZC3H11C, TTK, SIRPB1, TMED6, KRT27, FGB, SLC16A13, CD2, KLK6, IL4I1, FIGN, ZNF396, ARL11, RBP2, CDH16, CCNP, LMOD2, CASQ1, PRAC2, GABRB2, PDCD1LG2, ADAMTSL3, TMPRSS5, NPAS3, ZNF300, BARX2, C19orf84, CRACD, CLDN2, AGMO, DPPA4, FOXA2, NEUROD6, PKHD1L1, CDCP1, GNRH1, LRRC2, CCDC141, ISM2, CCR6, UNC45B, RPS26, PGF, AKNAD1, CCL24, FGL1, DKK4, SLC4A10, MYORG, NKX6-1, CPA5, CCL25, PGAM2, HAND1, TACSTD2, CRB3, MRAP, CRYGC, DEFA6, SLAMF7, SYCN, NKX2-5, EGR3, CLDN18, TRIM54, KRT24, KRT12, XCR1, LYPD2, ST14, SLC37A2, CD40LG, GHRL, ZDHHC20, RAD54L, LGALS7B, PHLDA2, TREML2, CD3D, PAX2, MN1, CSRNP3, DEFA5, ZNF442, LIN28B, MYBPC1, HAPLN1, CRYAA, PDZRN4, TEX9, PSCA, ANXA2, PRSS35, SIRPG, KLHL17, TAC3, CHRNA7, GRAP2, ITGBL1, MMP16, STAG3, DNAJC24, CLDN19, GGN, CFHR1, ASAH2, ATP2A1, DLX3, DRD2, SHLD1, CRYBA1, INMT, CXCR3, KCNAB2, PSG9, PIGR, GABRP, GPR158, SLC4A4, MIP, FRMD5, CARD10, LGALS7, OAZ3, C1orf74, GZMM, NEUROD2, SLC5A12, LRRC36, SPRR2D, ATF3, BCHE, TBR1, CD3E, LAMB3, ADH1B, ST6GALNAC1, OSTC, KCNK12, SLC4A1, PI15, NR2C2AP, HSD17B7, IL20RB, MYL7, PRR18, TRDN, CIMIP2B, CXCL9, POPDC3, IGFBPL1, CYP11B2, SLC9A3, HLA-DRB5, OPCML, ZNF836, HLA-DQB1, KRT86, ZNF860, KYNU, NR1H3, SERPIND1, WFDC2, PLEKHA7, AHSG, HHATL, EPYC, FNDC1, IL1RN, CXCR6, CLPS, LAIR2, GCM1, SPRR1B, IL6, IVL, CYP11B1, BLVRA, TTBK1, NR5A2, SCNN1G, LVRN, ADGRE1, GABRA4, HCAR1, SPRR1A, SSTR2, AFG2A, TTN, SCN9A, ZBED2, GFAP, CXCR2, GRIN2C, UBE2V1, SMKR1, FABP9, AQP10, CDH1, MMP1, KRTDAP, PRSS8, SPRR2A, DIPK2B, MYL2, NLRP7, KRT6A, SPRR3, CRYBB3, C4BPA, MYOM3, RPS2, CD207, HCN4, IL12RB1, NIPSNAP3B, HSD3B1, SCAI, CRYBB1, WNT7B, SELE, FBXO48, KRT31, OLR1, CRYBB2, CYS1, ABCG1, CARD6, CYTIP, FGFR3, NOTUM, FCMR, PHF5A, LGALS12, TP63, GPR15LG, PRKG2, PAQR5, CXCL3, SOD3, CYP26A1, C8G, AMDHD1, ARHGAP36, SLN, SPEF1, KRT5, CATSPERE, MEGF11, KCNK16, APOOL, NFE2L3, LEP, SH2D5, SKAP1, SLC24A3, TMPRSS11B, NGEF, BEST2, CCL20, AMBP, MMEL1, SLC22A11, ALOX12B, LAD1, TSPAN10, MYBPC3, INS, SPACA3, UMOD, CLDN3, SH2D6, PPP1R1B, FA2H, MCEMP1, MAGEA8, DDC, RASL11A, FOXG1

Column: 41467_2017_1077_MOESM6_ESM.xlsx-SX-Unnamed_2
Caption: b, c, excluding the maternal endometrium. The red line indicates a delta beta of −0.**3**  Supplementary Data 3
Genes (427): ADH1B, IGDCC3, TFAP2A, RASL11A, WFDC2, INS, LYPD2, RXFP1, SCAI, CHCHD10, NOTUM, SPRR3, SH2D5, ASAH2, GPR15LG, BARX2, SLAMF7, BNC1, ITGBL1, KIF19, CRNN, REG1A, TNS4, CRB3, LVRN, LMOD2, MAGEL2, NR1I3, CNGA3, TSPAN10, CDCP1, SERPIND1, LCE1C, NR5A1, PTF1A, DIO2, CCDC120, SYPL2, CCR6, AFG2A, SELE, RAB33A, MEGF11, UTS2, HAPLN1, LAMB3, SLC22A11, HAND1, CYTIP, NR5A2, C1orf74, APOL1, ZNF836, ZNF160, NIPSNAP3B, KRT6B, ADGRE1, TFF2, KRT12, CLDN2, CXCR6, UMOD, CKM, KRT8, DEFA5, PDCD1LG2, TRDN, SCN9A, ZPLD1, SYCN, MYOZ2, CCL15, MYL7, STXBP5L, CYP19A1, FBXO48, GNRH1, ALOX12B, HPN, PHLDA2, TEX9, RBP2, CRACD, DRD2, FGL1, CIMIP2B, GPC5, PRSS1, OAZ3, GRAP2, GPR158, SPSB4, AHSG, KIF24, PRTN3, HLA-C, CTRC, SLC4A1, SLC6A16, KRT6C, RPS2, GFAP, STAG3, PAX2, DNASE1L3, CHRDL1, SLC24A5, MMP12, CIDEA, CCL18, UBE2V1, DIPK2B, MYBPC1, SLN, RPS26, NUAK2, PSG11, CRYAA, KRT34, OSTC, USP10, KCNE1, CD2, LIN28B, CYP2D6, NKX6-1, SLC4A10, PIK3AP1, ANXA2, SLC4A4, CARD6, KCNS1, NGEF, CRYBB1, NKX2-5, APOOL, ARL11, CCNP, CCL20, GGN, CD3E, MUC7, EPYC, CRYBB2, MYBPC3, FCMR, CCL25, LRRC36, CRYGC, LRRC2, LAIR2, CCER1, AQP10, AIDA, GABRP, PRSS35, MX2, MYL2, LAD1, TTN, CHRM1, RANGRF, AMDHD1, KCNE2, C4BPA, CFHR1, ITPRID1, PI15, IL1RN, FA2H, SPRR1B, KCNK16, MAGEA8, CXCR3, CYP11B1, CD40LG, NFE2L3, GABRA4, SLC52A3, CCK, HLA-DRB5, SPRR2D, KLHL17, HSD17B7, CRYBA4, MMP16, SDHA, CASQ2, GZMM, SYNPO2L, MNX1, KRT31, ACSL6, GNLY, CST6, POPDC3, C17orf78, KYNU, RORC, TMPRSS5, HLA-DQB1, KRTDAP, SMKR1, FOXA2, MRAP, ST14, KRT6A, TACSTD2, ST6GALNAC1, NEUROD6, TP63, TAC3, HR, TTK, SPACA3, FGB, REG3G, MYBPHL, KIF12, ARMH1, AKR1B10, CYS1, SFRP5, WNT7B, KCNN2, OLR1, KCNK12, PITX1, XCR1, MYH15, IL6, CXCL3, SPATA32, CPA5, CD3G, CD207, ISM2, ZNF442, KCNAB2, ENAM, CHRNA7, HNF1B, CRH, LAMA3, CYP26A1, SKAP1, CYP11B2, CXCR2, SCTR, PRAC2, CD3D, HCAR1, IL4I1, ZNF300, TRIM54, KRT3, MIP, PKHD1L1, IGFBPL1, PDZRN4, NR1H3, PNLIPRP2, PAQR5, PSG9, SCNN1G, SPINT1, KRT27, SIRPB1, OPCML, SSTR2, DLX3, HHATL, TREML2, DEFA6, GHRL, DUSP5, CAPN3, CRYBB3, AGMO, SHLD1, MYORG, PRSS8, CELF5, KRT24, IVL, ATP2A1, WEE2, DPPA4, OTOP3, NR2C2AP, GABRB2, NLRP7, FGFR4, PRKG2, PLIN1, TBR1, CDHR5, DDC, MN1, AKNAD1, MMP1, SCIMP, USF1, BCHE, HCAR3, UNC45B, LRRC25, C8G, DHRS11, BCL2L15, SLC9A3, LPL, DOC2A, NPAS3, RSAD2, LGALS7, LEP, CYP2D7, FGFR3, VSTM4, CLDN3, CXCL9, FIGN, TMED6, MMP28, LGALS7B, IL18RAP, PPP1R1B, SPEF1, PHF5A, SH2D6, KISS1, ZBED2, ZFP37, AMBP, CCDC141, CATSPERE, SLC5A12, CSRNP3, NPPB, MCEMP1, TMPRSS11B, CRHBP, CCL24, ZDHHC20, DSG1, FOXG1, BEST2, SLC26A4, CLPS, SIRPG, ZNF860, PGF, PIGR, SHISA2, ALX4, LGALS12, FNDC1, FABP9, CLDN18, HSD3B1, KRT86, GCM1, EGR3, SOD3, ZNF396, PLEKHA7, NR0B1, PAPPA2, ADAMTSL3, TNFSF9, ABCG1, GRIN2C, CD1A, PRR18, KRT5, PEX6, SLC16A13, CHST5, CASQ1, SYT8, RHOH, SLC37A2, SGPP2, HCN4, CCDC81, CDH1, LAMP3, NEUROD2, ATF3, SLC24A3, DKK4, IL12RB1, CLDN19, IKZF2, SPRR1A, LEFTY1, SMTNL2, CDH16, MSMB, MYOM3, ARHGAP36, SAMD15, CRISP3, INMT, PRSS12, HOXB13, ANGPTL8, IL20RB, HES2, PSCA, FRMD5, MMEL1, TTBK1, PPDPFL, CRYBA1, BLVRA, ADORA3, BHMT, KLK6, SPRR2A, SLC16A12, CARD10, DNAJC24, RAD54L, PGAM2, MC2R

Column: 41467_2017_1077_MOESM8_ESM.xlsx-Sheet1-Unnamed_7
Caption: from six organs a Illustration describing the experimental setup for reprogramming. OSKM, reprogramming factors POU**5**  Supplementary Data 5
Genes (1089): SPECC1, NARS2, EPSTI1, LMOD1, PDGFA, OLFML2B, MYCN, ZFP36L1, CNTFR, MAGI1, NDUFAF6, FXR1, PFKFB2, FAT3, FAM107B, EPHA3, ZNF536, LRRC7, LARP1, EPHB3, KCNJ4, HDAC9, ALG1, PLD3, SSPN, ZNF496, TBX4, ANKRD11, WDR17, LAG3, IDH3A, KRT8, ISLR2, NKX3-1, ARHGAP29, RCN3, TH, IPO13, KIAA1549, ZNF559-ZNF177, IRX2, LRRTM1, STK10, APCDD1, TAFA2, DNASE1L1, ZNF202, HOOK2, RORA, XRCC4, ZFHX4, ARHGEF17, GSE1, VRTN, TET3, MTCL1, EPHB1, IMMP2L, SSX2IP, SLC66A2, CHRNA1, FGF21, SUMF1, CREBL2, SCCPDH, NCOA2, RANBP3L, DCP1B, TACR1, MDH1, FCGR2A, NSUN7, ATXN1, C2orf42, SLC39A14, ZDHHC14, LASP1, SLC2A13, CCDC88C, SLC4A2, EYA1, B3GLCT, CLCF1, MACROD1, EFNA3, HEYL, SHISAL1, SKAP2, INO80B, KIAA1217, DNAJC15, SNTG2, PIP4K2A, RASIP1, NDFIP1, BCL9, NOL11, TOM1L2, PKNOX2, AGAP1, INTS11, TYW3, CDC14B, PEX14, RAB32, RBM47, NODAL, NR1I2, CACNA2D3, EEF1AKMT3, MLLT10, CDC42BPB, LMX1B, ARMC2, SEPTIN6, KCNE4, CCDC85C, MYF6, TPM1, H3C12, LRRC74A, CDH1, SLC22A4, SGCD, ELFN1, SLC38A2, RFPL2, ASB15, NFE2L2, CSGALNACT1, TNRC18, ERBB4, MNMIP1, DNAJC6, SLC25A20, CLASP2, CACNA1G, FAM240C, KDM4B, SAMD5, LRCH2, SLFN12, NME3, BCL11A, SCLT1, GPATCH8, MRPL52, SH2D4A, WWC2, RIPK4, FMNL2, IGDCC4, CD1D, POLR2F, GNE, EXOC6, AK4, DFFA, EBF2, COL9A3, CISH, GPR143, C17orf67, GJD4, FILIP1, PDRG1, KIRREL2, TBX2, RTN3, RPSA, VAV3, OR2M3, TMCC1, F2RL1, RAI1, PRKCH, ACSM6, MDC1, NIPAL4, TCF7L1, DTNB, KIFC3, NPHP1, OLIG1, TFAP4, RIPK3, SERPINE2, ISL2, FOXP4, EIF2S3, LTBP4, LIPJ, BAZ2A, RPTOR, CNMD, NHSL3, SKIDA1, UTP23, APOH, ACYP2, GRM5, ST8SIA4, TMEM144, MAST4, TMEM26, TRIM13, CTNNA2, EVI5L, DLL1, GATA4, USP24, SH3BP4, NYAP2, TCF19, ARL10, DPYSL4, TIMP4, PRICKLE3, UBR3, NPAS3, RICTOR, SPATS2, SLC25A12, CLOCK, NKX2-5, EXOC7, PDGFRB, ANKMY1, EFNA5, POLA1, SUCLG2, PHRF1, ADGRL2, CDX1, RIPPLY3, ELMOD2, CTNNA3, BAG3, COL4A5, CBX7, HOXA3, PRKCQ, TRIM62, JPH3, GNB1L, IRF2BP1, ZBTB3, TNS3, TLE3, CXorf65, NFIX, CCDC148, NDUFS5, ALX4, LRRFIP1, TNFAIP8, DNMT3A, TNR, WNT5A, CHST15, FOSB, ANKRD53, ADAP2, EOGT, ANKRD6, NTF3, FYB2, LEMD1, NRXN3, DIS3L, TMEM102, CATSPERE, EHBP1L1, TBC1D8, IFITM5, DNAL1, ANO1, UBTD1, MYO9B, P2RY6, KITLG, SEMA5B, XIRP2, SLC29A2, CLCNKB, KCNN2, NR6A1, CDKN3, AMOTL2, RPL13, CLMP, NOD1, SH3BGRL3, CALCB, TTYH2, CDH23, TMEM125, TRNP1, FIG4, MAPK8IP3, PPP1R3A, GLB1L3, UBE2QL1, AK6, RAB23, KIF1B, IGSF8, RTN4, GRHL2, UNC5D, GBX2, TLL2, WDR33, APBA2, POLR3G, LRCOL1, TCF7L2, TRPM6, COL23A1, TXNRD1, SCYL1, H2AJ, GPAT3, ENPP6, PITX3, DAOA, HADHB, QSER1, TMEM245, KDM6B, NUP210, TSPAN5, ATXN7L1, VWCE, EBF3, FLI1, NIBAN1, GBF1, OSR1, TMEM127, IFITM3, SERINC5, MTPAP, AMER2, CSTPP1, STC2, IGSF21, RRAGD, FOXP1, RALGPS2, FLT1, RIC8B, BSND, STAU2, PLAGL1, PARD3B, MED30, GJA1, DOCK9, M6PR, NCDN, MORC2, HLCS, ZFP42, ARHGAP15, TTC39C, RFX7, TUBA1C, AKT1, ITPKA, ATP6V1E2, OLIG3, NFE2L3, ZSCAN10, PDE10A, TOP1, OSBPL6, TRABD2B, LARP7, AFF1, AFAP1L2, TMEM88, ADAMTS19, SORD, PRDM6, FBP1, ASGR2, MORN4, ADORA1, HPSE2, ADAM17, GATA3, SLCO3A1, NT5DC4, PHC1, NLRC5, NEIL1, CRTAC1, LEF1, KIF26B, LRRC71, HSD17B12, TUG1, AUTS2, LYRM4, IL20RA, PDE7A, ARID1B, BCOR, LATS1, SYNGAP1, ANO3, C6orf141, GNAS, SPAG6, HELZ, FBRS, ACP6, NIPAL1, CRIPTO, PTGR3, GCLM, NCKAP5, CAMTA1, PTPRC, TBCA, KCNJ1, LRCH3, COL6A1, SPATA18, FAM169A, C13orf42, TOP2B, OR51E2, VDAC2, SAMD13, GFI1, CDC73, OR2F2, NAV2, FBLN2, LTBP3, PLA2G4A, CLDN11, TRAPPC9, RUVBL1, SFT2D3, CPT2, RCC2, ZNF275, PPHLN1, METAP2, PRKACG, ZNF532, SFTPC, RHOD, CNKSR1, COMMD3, LDAF1, SYNPR, POLR3GL, ARHGAP27, PREPL, KCND2, PRDM16, WDSUB1, NFAT5, NFIC, FBN2, RAD51B, MKI67, EOMES, PLXNB3, SLC6A9, DPH6, STAG1, UNC93B1, DAZL, ROR2, ULK4, SLC26A1, WRAP53, PHOX2A, LRRC2, TBC1D14, CEP15, YAP1, ABHD2, QPRT, PADI3, RBMS1, ALPL, DDX54, TRH, PDSS1, ARHGAP25, MEIS1, EPHA6, AGK, ZNF740, LRRC1, TAC4, AP2A2, UBE2E1, RFXANK, METTL22, PKD1L1, MAP2K1, TMEM190, COG2, MACO1, PRDM8, ARMC12, SCFD2, FEZF2, NR3C1, RASGEF1A, ZNFX1, STAT4, RAPGEF5, PAX2, KDM2B, XRN2, UNCX, LTBR, GDF6, SFSWAP, BANK1, CENPF, PLEKHG6, CPVL, SH3RF2, RFTN1, SREBF1, CYP26B1, GJC1, LZTS3, L1TD1, FHAD1, SETD3, MAP7D1, TEX44, TRIB2, CDHR3, FERMT1, CBX2, AGAP3, FBXW7, SOWAHD, TMPRSS4, KCNIP4, MT1G, PPM1L, GFRAL, CHRNA7, RBPMS2, TRIM24, IGF2BP1, CAND1, SET, PPP1R16B, LIMCH1, BCAS3, OSTN, PTPN21, CACNA1D, SHH, SASH1, INHBB, JDP2, COLGALT1, RBM12B, DYNC1I1, TEC, HMGB2, MBOAT1, CMSS1, SLC36A2, PKD1, COXFA4L2, SPCS1, ATP1B4, HDAC7, CYP2F1, CCSER1, MYO10, GPR176, KCNJ5, IRX1, PLCL2, PMEL, PRF1, FAT1, TNIK, GIT2, ZFTA, SIX3, WNT10B, PLEKHH3, PANX1, KDM4A, ARX, P2RY2, EPB41L1, FAM110D, PDPN, PTPN2, ZC2HC1B, LAMA2, TCL1A, EXT2, AHI1, DHX32, PRICKLE2, CSF2RB, ACOT7, CAPZB, FAM81A, KRTAP13-3, ANKRD60, DAB1, OSTM1, DYNC1I2, VMP1, WDFY3, ESAM, F11, CRIP2, NEUROG2, FOXJ1, FBXO6, CD99L2, UBQLN4, TVP23A, SLC6A12, DUSP15, RXRB, SIAH3, GMPR, ROBO2, APBB2, ZMIZ1, PC, LYL1, PAPLN, PLEKHB1, ERICH1, B3GALT4, MARCHF9, SLC29A3, NR4A2, SLC44A3, ARPC5L, RAD51AP2, ZNF703, ANKS1A, INAVA, NUDT12, GALNTL6, NALCN, MRPS27, WT1, RGS3, FLII, PIMREG, FREM2, DUSP6, CASZ1, ERAS, OR1J4, HPS6, C1orf21, OSR2, RHCG, SFRP2, NFIA, NRXN1, HAND2, UNKL, ADRA2C, EXOG, USP44, THAP6, HDDC2, COL9A2, PROX1, SHROOM3, NR2F1, KRT18, HLX, CDK6, FZD7, GAB2, MAP3K6, GBX1, HS3ST5, EDIL3, GRIA4, TOE1, SEMA3E, EFCAB9, ZNF589, DACT2, ZNF516, TSPAN12, APOC1, RHOBTB3, CYB5R4, FBRSL1, VAX1, GADD45A, EHBP1, RRM2B, ARHGEF3, ST6GAL1, CA12, FEZF1, MYO3B, NELL2, BASP1, CUTA, GAS7, ROR1, ALDH7A1, DNTT, RAB3IL1, SH3RF3, CPA6, IMMP1L, RBPMS, RASGEF1B, GPX6, OSBPL10, FOXO1, IRF2, RTKN, MORF4L1, MSC, EPS8L1, PTCH1, FOXL2, CHD7, MX2, BCAT1, RPAP2, SERBP1, P2RX3, MSX2, ATP13A1, GRID2, RASGRF2, MACF1, ALPI, LRRK1, STRA6, ZC2HC1C, ARAP1, CNTN4, SOX10, PLBD2, EMCN, HEY2, CCZ1B, FOXO6, PPP1R1B, TBC1D16, SKOR1, MTA3, LMO7, FAM120B, IFT88, SLC2A1, RNF128, PIM2, ZNF596, THNSL1, C20orf203, TMEM131L, TFAP2A, TRIO, OTUB1, PGAP6, COMMD7, WDR25, TDRD3, ELF3, DDX4, TACC3, HK1, FGFR2, MSX1, PERP, UIMC1, ZNF777, PRRX1, GAS1, PACC1, GNAI3, WNT5B, GDE1, ACADSB, PTEN, PROCA1, NR2C2AP, CBX8, KCTD10, PTPRB, OTUD5, MOG, PRKCA, CHTF8, LRRIQ4, DNMT3B, DCDC1, PTPRS, TLN2, SFN, KCTD16, SLC66A1, WIF1, KCNK18, ADPRS, TSC22D2, LAPTM4B, CSMD1, CDIP1, ACSL3, TRIM29, GABBR1, RIMBP2, SPTB, LRRC8D, DCLK1, BCL2L13, MAP3K7, CIRSR, MEIS2, SH3PXD2A, AK9, CNOT11, SLC2A3, GFOD1, PTPRU, BMP6, FNDC3B, NOX4, FOXB1, CYBA, ECE1, BTBD2, MAPKBP1, EPHA5, AEBP1, NTN5, THADA, A4GALT, HTR7, HESX1, AEBP2, VPS37D, AFF3, RTN4IP1, DPPA4, SLIT3, NRGN, ELL3, CTPS1, SLC29A1, FAM168A, SMAP1, MAMSTR, ATL2, SIT1, TBPL1, RAB26, NDUFV1, RCN1, NCK2, QTMAN, PLXND1, PAG1, VWDE, SMIM29, KCTD3, FARP1, PPP3CA, VPS52, GLI3, PTPRF, PDE4A, LMF1, LMTK2, SEPTIN11, LY96, CYP7B1, IRX5, EHMT1, TRIM71, CHFR, GDNF, SOX6, ARMC9, MARCO, CDKN2C, GRIK2, TMTC3, RHOT1, ZNF649, SLC29A4, CNIH1, RPS6KA1, FGF9, SLC8A1, KAT6A, C1QL4, SPMIP5, NCOA1, FOXC1, PCCA, EDNRB, MATCAP2, SYTL1, FOXK1, IPO11, RPL10, TSHZ2, PJA1, ACADVL, SKI, SGMS2, ELL, SLC1A1, TMUB1, CCNY, ACTB, TMEM132A, SPEG, MAP2K5, THSD4, TRIM2, S100A5, MRPL54, DIPK2A, DDX11, MIDEAS, ARB2A, PAWR, NTN1, RAB25, GPX5, VWF, TMEM150C, MRPL44, SHANK2, TMEM278, NR2C1, SLC16A1, HS6ST2, SLC6A1, UTRN, PIM1, KIF5A, TM4SF18, JARID2, FUT2, FNBP1, PRKG1, TSHZ1, NPHS1, SCNN1A, CYP26A1, SALL4, GMDS, MBP, CLIC3, HLA-DPB1, SLC30A3, ESRRG, CELA2B, CAPN1, STX2, GPC6, LRBA, PRR29, VAX2, ERBB3, ZFHX3, DLG4, MCF2L2, INO80D, POP1, LYNX1, MAB21L1, PIK3R5, RNF19A, SCAPER, ATP8B3, GDPD4, SAMD14, NLRP3, SLC12A8, TRIM39, APOB, NUFIP2, BPTF, USP20, EBF1, KATNB1, SDK1, PTPN14, TGFBR3, CCDC91, INPP5A, B3GNT5, PMAIP1, NOXO1, PRKAR1B, FAM124A, UPP1, CTBP2, C10orf105, SUPT20HL1, PDZRN3, PPP2R5A, UNC80, OLFML3, MDN1, BMI1, SYNE2, BLNK, FAM180A, KCTD12, GNPTG, TBL1X, ADAM28, MEGF8, MINK1, CCDC57, ADAM23, SENP2, SH3BGR, UBE2D2, GLI2, SPTBN4, TCAP, ARHGAP24, CYP27C1, OCEL1, CARMIL1, MCF2L, PRTG, FBP2, ZFR, ARSJ, NRN1, ENC1, ZBTB16, POU5F1, NLGN1, GYPC, ODAD1, SLC7A14, SVEP1, TSPAN33, BTBD9, TMPRSS9, ANKS1B, REST, NOL10, NR2F2, SMIM24, NTM, CBX4, SLC7A5, ATG2B, SELENOM, NRF1, FABP6, CSRNP1, MACC1, JAM3, MSI2, MLF2, NAA38, SMAD3, MCFD2, TBXAS1, CACHD1, ANKRD10

Column: 41467_2017_1077_MOESM8_ESM.xlsx-Sheet1-Unnamed_8
Caption: from six organs a Illustration describing the experimental setup for reprogramming. OSKM, reprogramming factors POU**5**  Supplementary Data 5
Genes (1109): OSTN, LRCH2, EBF3, HLA-DPB1, SCCPDH, MTA3, SEMA3E, LRRC2, LIPJ, ZFP42, SFN, CATSPERE, GAB2, NCK2, GDNF, UBE2D2, KCNJ4, THAP6, AKT1, TFAP4, SHISAL1, SLC25A12, CSRNP1, ZC2HC1C, SFT2D3, DDX11, F11, SREBF1, DCP1B, OTUD5, IFITM5, PIM2, LAMA2, MAP7D1, CBX2, MYO9B, ASGR2, STAU2, OLFML2B, ROBO2, DYNC1I2, FBXW7, IFT88, SCYL1, BLNK, ZMIZ1, BTBD9, CAPZB, UTRN, TCF7L2, DNAL1, CCDC85C, TCL1A, TFAP2A, DCP1A, NR1I2, BCAT1, FREM2, POLA1, YAP1, GDF6, GATA3, ACYP2, RPS6KA1, SASH1, SLFN12, SCFD2, SMIM29, LDAF1, CD99L2, TUG1, MTCL1, TYW3, PRTG, FAM107B, INO80B, PEX14, OSBPL10, FOXK1, TCF7L1, SPON1, SAMD13, TNIK, CLIC3, MX2, TRIB2, DNMT3A, USP24, FBRSL1, ANKRD11, LMO7, BASP1, ELF3, MKI67, GFRAL, LRCH3, KCTD12, CRIPTO, RAD51AP2, SLC66A2, PDGFA, APOC1, SLC38A2, TTYH2, VWF, STK10, GSE1, SYNPR, COL4A5, KIF26B, FBN2, SYNGAP1, KIRREL2, SKI, VAX2, ZNFX1, CHST15, FBRS, NFIX, OSR2, NDUFV1, SERINC5, TMEM131L, RIC8B, DAZL, NRF1, SKOR1, MAGIX, LY96, SUCLG2, GNAI3, SPMIP5, SMAD3, AEBP1, ADRA2C, NOL11, MRPL44, ARMC2, PTPN21, NIBAN1, APCDD1, FNBP1, GMDS, PTEN, SIX3, GNPTG, CYBA, TBX4, WDSUB1, PIP4K2A, CSMD1, C13orf42, GPATCH8, SGCD, EOMES, BAZ2A, GAS1, NME3, WRAP53, VPS52, C20orf203, C10orf105, KCNJ5, PRR29, VDAC2, PDE4A, RCN1, GDE1, SKIDA1, ATP6V1E2, AGK, PDPN, KIAA1217, KIAA1549, IGSF21, SLC6A1, POLR2F, PRDM6, CYP2F1, ANKRD53, PRF1, NOXO1, MYF6, STRA6, CNIH1, CNTFR, IMMP2L, ATP8B3, POLR3GL, ARHGAP27, TMEM127, IMMP1L, AGAP1, SLC25A20, SFTPC, SLC22A4, COL23A1, SH3RF3, EPHA5, CDX1, CCDC57, SORD, TSPAN12, POP1, CACNA1G, MYO10, IGSF8, ZSCAN10, DLG4, PTCH1, EFNA5, RIMBP2, TMTC3, DYNC1I1, CYP26A1, PKD1L1, TRIM29, SCLT1, SALL4, ADGRL2, SLC6A12, DNASE1L1, HAND2, TSPAN5, USP20, EXT2, RAPGEF5, TBC1D16, PAX2, FBP2, MCF2L, TRNP1, PPP1R3A, LTBP4, HESX1, TMEM102, RFPL2, F2RL1, RASGEF1B, FOXB1, RHCG, STX2, CCDC148, THADA, CCDC88C, NODAL, CLDN11, ZBTB16, ALX4, ALG1, ULK4, RTN3, MIDEAS, GMPR, PRKG1, ODAD1, LRCOL1, GTF2I, NKX3-1, FAM168A, ZFP36L1, PLEKHH3, RPSA, ADAM23, UBTD1, MT1G, HPS6, CYP27C1, SLC12A8, PLEKHB1, ZNF649, CSF2RB, ATP13A1, TPM1, AK4, TRIM39, ST8SIA4, HTR7, EHBP1, EXOC7, ATL2, CDHR3, AGAP3, RBMS1, PPP3CA, LARP1, MACROD1, PDE7A, TCAP, MEGF8, HPSE2, FOSB, NTN5, PTPRB, EXOC6, RAB25, CHRNA7, CCNY, FBP1, UIMC1, NAA38, TAF9, OTUB1, TUBA1C, MAPKBP1, MORN4, GRID2, CPA6, SKAP2, SFRP2, CLASP2, ZFHX4, FXR1, TRH, PDRG1, COG2, GRIA4, ANKRD10, PPP1R1B, PPM1L, BMI1, INAVA, CUTA, KRTAP13-3, TNR, BCAS3, MAMSTR, C6orf141, GRHL2, MAPK8IP3, NLRC5, SETD3, PERP, KCNE4, GRM5, B3GNT5, EMCN, SLC4A2, MDC1, PLXND1, NR2F2, SUPT20HL1, RRAGD, GFOD1, HS6ST2, RASIP1, SLC2A1, EPSTI1, ZDHHC14, FAT3, SLC39A14, ACTB, GPX5, PTPRU, EEF1AKMT3, SLC6A9, CALCB, UNKL, UNC5D, LTBP3, PTPRS, RAB32, OSR1, MARCHF9, NTF3, SPATS2, SLC2A3, SAMD5, METAP2, H2AJ, RAD51B, RNF128, FAM110D, ZNF516, ARSJ, SGMS2, ATG2B, SYNE2, SDK1, RXRB, MSI2, PRICKLE3, FLT1, CAMTA1, SHROOM3, ZNF275, PRDM8, DCLK1, ARHGAP25, TACR1, RBM47, DOCK9, EPOP, LRRC1, BCL2L13, ZNF740, VRTN, SOX10, SLC30A3, MEIS2, ATXN1, MAP2K1, TXNRD1, CNOT11, PCCA, EFNA3, TBC1D14, THSD4, EPHB1, POU5F1, SH3RF2, EOGT, PRKACG, PRKCH, ZFR, CDH1, NOD1, ELMOD2, RPAP2, NR6A1, PLEKHG6, CASZ1, DLL1, MRPL54, CEP15, ANKMY1, ARMC9, CXorf65, RIPK3, FZD7, TSPAN33, NIPAL1, TIMP4, MATCAP2, FOXO6, TSNAX, ARHGAP29, GPX6, SERBP1, TNS3, ECE1, TRIM24, KCNK18, DUSP15, TMPRSS4, CYP7B1, TAC4, COMMD3, SOWAHD, SPTB, CNMD, BPTF, RNF19A, CSGALNACT1, EPB41L1, PAG1, SH3BGR, TBPL1, CTBP2, NR4A2, IPO11, TRAPPC9, LRRTM1, PTPN2, TET3, ERBB3, GYPC, CSTPP1, SET, SEPTIN11, SPATA18, OR51E2, GLB1L3, PPP1R16B, ZFTA, SYTL1, NRGN, ANO1, NUFIP2, CNKSR1, MORF4L1, HOXA3, UPP1, DIS3L, HOOK2, RALGPS2, COXFA4L2, PDE10A, SRCIN1, LMX1B, RRM2B, EPHA6, RFX7, MAP3K6, ACP6, TDRD3, MBP, COL9A3, AUTS2, NCDN, PLA2G4A, NLGN1, MEIS1, OSBPL6, FEZF2, INHBB, FOXJ1, ATP1B4, KDM6B, SLC26A1, KIF5A, CISH, H3C12, NSUN7, ACSM6, NR2C1, TMCC1, LASP1, SLC25A48, LAPTM4B, RCN3, NOL10, ACADVL, VMP1, APBB2, APOB, TRIM2, EPHA3, TMEM26, SLC36A2, PDGFRB, GPR20, MCFD2, SELENOM, TMEM190, MACF1, CENPF, PDZRN3, SLC29A1, IRX2, ST6GAL1, AMOTL2, PHC1, EHMT1, OCEL1, POLR3G, MLF2, GLI2, ROR2, ALDH7A1, CD1D, OR2M3, TSC22D2, TVP23A, DPYSL4, NOX4, LEMD1, CMSS1, PITX3, GBX1, SLC2A13, MDN1, FIG4, GLI3, ZNF777, PRKCQ, GDPD4, DTNB, NFE2L2, USP44, FARP1, SENP2, ARHGEF17, OSTM1, LIMCH1, DNMT3B, EYA1, PDSS1, CAND1, ZNF596, EVI5L, TOM1L2, DNAJC15, ANKS1B, CRIP2, RPTOR, C1orf21, RASGEF1A, MLLT10, OR1J4, GATA4, GJD4, SERPINE2, ZC2HC1B, LYNX1, TMEM88, CDC42BPB, WNT10B, SLIT3, GBF1, CCSER1, ELFN1, MACO1, CYP26B1, ERAS, PLAGL1, DAB1, LZTS3, FLI1, FAM81A, GPR176, ADAMTS19, DNTT, KATNB1, INO80D, JARID2, TMEM125, NPAS3, FABP6, RAB26, GALNTL6, GJA1, EPHB3, GJC1, NUDT18, ANO3, CENPVL2, NELL2, HLCS, BSND, M6PR, CDK6, IL20RA, CLCF1, WNT5B, APOH, VAX1, RFTN1, S100A5, CSAG3, SPAG6, ACSL3, CACNA2D3, KITLG, FILIP1, DAOA, RASGRF2, HDAC9, HK1, TSHZ1, TH, KCTD16, GPR143, RTN4IP1, RBM12B, LRRK1, XRN2, ALPL, PARD3B, NRXN1, NT5DC4, CCDC91, ZNF536, CA12, NUP210, TSTD3P, ARHGAP24, CHFR, LRRC7, CPT2, INTS11, ESRRG, ADAP2, CACHD1, PPP2R5A, NFIA, C17orf67, UNCX, A4GALT, DFFA, NAV2, MRPL52, PIMREG, PPHLN1, LRBA, KCNIP4, B3GLCT, CARMIL1, SLC7A14, P2RX3, FMNL2, GPC6, LMTK2, NDFIP1, DIPK2A, SUMF1, NEIL1, PRKAR1B, ARMC12, CREBL2, CDKN2C, IGF2BP1, RHOD, UBQLN4, FGF21, ARHGAP15, KDM2B, SLC6A16, ASB15, EFCAB9, WDR25, FBLN2, H2BC17, SH3BGRL3, ZBTB3, NEUROG2, FOXC1, MAB21L1, CTNNA3, SLC7A5, COMMD7, TMPRSS9, RPL13, ADORA1, IFITM3, NR2C2AP, TOP2B, MNMIP1, LYRM4, ITPKA, UBR3, ZNF417, ZNF703, PC, PKD1, PIK3R5, BCL9, GADD45A, MSX1, MTPAP, ADAM28, FAM120B, LMF1, WT1, UTP23, CHRNA1, SCNN1A, SH3BP4, TMEM132A, HADHB, EXOG, CHTF8, CHD7, KAT6A, AFF3, SEPTIN6, COL6A1, ENC1, ESAM, PROX1, QPRT, RORA, ELL3, ARHGEF3, RFXANK, FAM180A, HEY2, KCNN2, SPCS1, BTBD2, KDM4A, NDUFS5, ENPP6, FERMT1, JPH3, HMGB2, GNB1L, KDM4B, MAP3K7, CDC14B, QSER1, ARB2A, HDAC7, SVEP1, SLC44A3, HELZ, S1PR3, DACH1, LTBR, PREPL, ACADSB, TBC1D8, TOE1, SPEG, PTPN14, ZNF496, NCOA2, L1TD1, RBPMS2, TRIM71, BCL11A, METTL22, MARCO, DDX4, SSPN, TGFBR3, RUVBL1, VAV3, ADPRS, FGFR2, PLBD2, SLC29A4, TBX2, TLL2, MUC8, ZNF202, SHANK2, JDP2, PLXNB3, PLD3, ZFHX3, EBF2, OLFML3, TEX44, ARHGAP19, PACC1, PJA1, P2RY2, FAM169A, NUDT12, KIFC3, TMEM245, CACNA1D, LAG3, MYCN, TRPM6, SPECC1, FYB2, RANBP3L, ARX, ANKS1A, CIRSR, SFSWAP, FLII, STAG1, TAFA2, CNTN4, AP2A2, TNFAIP8, NFIC, SPTBN4, SEMA5B, VPS37D, KCNJ1, LYL1, PMEL, FUT2, LRRC8D, CYB5R4, TM4SF18, MAP2K5, NPHS1, SH3PXD2A, NARS2, KCTD10, TBCA, RFLNA, RIPK4, NDUFAF6, PADI3, LRRC74A, ARAP1, AFAP1L2, ZNF532, XIRP2, SLC8A1, TEC, GIT2, NFAT5, ARID1B, CLCNKB, WIF1, PAPLN, TLE3, ERBB4, TMEM144, SOX6, NYAP2, CBX4, DNAJC6, KIF1B, SMIM24, STC2, IRX5, AFF1, ERICH1, NALCN, PRDM16, SHH, ADAM17, TBXAS1, MCF2L2, VWCE, LRRC71, OLIG1, NFE2L3, COLGALT1, FEZF1, AEBP2, TMEM278, CDH23, UNC93B1, GBX2, SH2D4A, TOP1, TACC3, RICTOR, PKNOX2, OR2F2, LARP7, MOG, PFKFB2, TSHZ2, PANX1, EPS8L1, MACC1, LEF1, TTC39C, PRKCA, DHX32, OLIG3, GAS7, IRF2BP1, TMEM150C, SLC29A2, MAST4, HLX, ELL, NCKAP5, EIF2S3, ABHD2, BMP6, RTN4, RPL10, WNT5A, FOXP1, UBE2QL1, FAM124A, CRTAC1, FOXO1, TRIM13, NCOA1, RTKN, TLN2, RAI1, TNRC18, RIPPLY3, ISL2, PRICKLE2, C1QL4, ZNF177, MORC2, FGF9, CLMP, NKX2-5, LATS1, ARPC5L, UBE2E1, FNDC3B, IRX1, GRIK2, WDR33, PHRF1, PAWR, BANK1, CAPN1, EHBP1L1, RHOBTB3, UNC80, CBX7, NRXN3, MLLT6, BAG3, MBOAT1, NHSL3, WDFY3, ISLR2, CPVL, CDKN3, NR3C1, AHI1, ATXN7L1, PLCL2, P2RY6, WDR17, INPP5A, C2orf42, ROR1, GNAS, FOXP4, WWC2, GCLM, PTGR3, LMOD1, SIAH3, QTMAN, COL9A2, PROCA1, FAT1, PGAP6, REST, THNSL1, NIPAL4, PIM1, APBA2, NLRP3, NPHP1, CDIP1, FCGR2A, ALPI, HDDC2, PMAIP1, SLC16A1, CHN2, VWDE, JAM3, PTPRF, SSX2IP, HSD17B12, SLCO3A1, SCAPER, KRT8, DDX54, PTPRC, SLC66A1, IPO13, RCC2, SMAP1, DACT2, MSC, KCND2, RAB3IL1, CTNNA2, FHAD1, CBX8, EDIL3, KCTD3, ACOT7, AK9, NTN1, ARL10, SLC1A1, LRRFIP1, TCF19, CTPS1, STAT4, RAB23, RBPMS, MYO3B, MSX2, DPH6, HS3ST5, SIT1, IDH3A, CLOCK, MRPS27, LRRIQ4, SLC29A3, SNTG2, EDNRB, XRCC4, TRIM62, CCZ1B, HEYL, TBL1X, ZNF589, KRT18, FBXO6, FOXL2, CDC73, ANKRD6, TMUB1, B3GALT4, GNE, DCDC1, IRF2, RHOT1, MINK1, GFI1, DPPA4, IGDCC4, DUSP6, RGS3, MAGI1, NR2F1, PHOX2A, CELA2B, MDH1, TRIO, EBF1, PRRX1, MED30, NRN1, GABBR1, SAMD14, NTM, BCOR, ANKRD60, AMER2

Column: 41467_2017_1077_MOESM7_ESM.xlsx-Sheet1-Unnamed_4
Caption: plots showing the distribution of the DNA methylation (beta values) in each of the 1**4**  Supplementary Data 4
Genes (657): MYT1, PKLR, SHH, HELZ2, GAREM2, TMPRSS13, VKORC1L1, ADGRA2, CD200, INHBB, FNDC9, BSCL2, CALHM3, BCL3, CROCC2, FOXO6, QTGAL, ATF6B, SLC12A7, TIAM2, BNIP3, KRT78, DIP2C, LHX5, PRSS27, GDF6, KRT23, AGER, KRT4, BTBD19, ERLN, SLC16A5, LRRC32, FOXD1, VWA3B, NR2E1, OXTR, OARD1, CYTH3, NRXN2, FOXP1, EPB41L1, MYH3, EGFL8, COL16A1, ADAP1, CAPG, CDK2, CEACAM19, SOX15, SLITRK1, MRPL28, HOXC12, IRF7, GAD1, BAIAP2, AGAP1, ALDH8A1, SGK1, NR3C1, PYDC1, SIM1, FMNL1, CFAP73, DENND3, CAPS, NR2F2, HTR2A, DOK2, RAX, CLCNKA, SFRP2, CTBP2, CRACR2B, TBX4, TRIP6, CRYBB1, SECTM1, TNFRSF10C, C1orf210, ID2, ADGRE3, SP100, SYN3, SPRED3, PLCH1, TSPAN4, CYP2C18, PITPNM2, PLA2G4F, SP140L, MYO16, LRPAP1, ZBTB18, TINAGL1, GRIP1, RIT2, PDE7A, TLR1, DIO3, EVX2, IFFO1, SRSF3, KRTAP2-3, HEXD, GSE1, MYO1D, DHRS3, FGFRL1, CASR, TTYH3, GCSAML, MGRN1, TIMP2, B3GALT4, SLX9, SOX17, CD58, VENTX, WIZ, B4GALNT1, AGAP3, ARHGDIA, PIK3CG, KRT5, UTP25, TREML2, FAM53B, AGR2, USP42, COL4A2, NOTUM, VARS1, TRIM5, KDM6B, EXOC2, H1-1, MTUS1, TCIRG1, HOXD10, BCL7A, SLC7A9, NAXD, SPRR3, SKOR1, HDAC4, JRK, THEMIS, CERS4, DYNLT5, PTDSS2, RASSF2, CFAP46, SYT8, ZSCAN10, CLYBL, GAS2L1, SMIM35, MAPK8IP3, SLC16A11, MORN1, RHBDF1, CDX1, C15orf62, STC2, GAK, BANP, RBBP8NL, TRIM40, IER3, CDH3, RUNX1, PRRC2A, ACSS1, APBB1IP, RNF220, ALDH3B1, PPP2R2D, HRH1, MAP7D1, PCNT, ANK1, CORO2B, FOXC1, CTSE, TRIO, CCND1, YWHAG, POU3F2, CRISPLD2, HAND2, TRIM29, NAT16, MACF1, TNNC1, HUS1, AHNAK2, PLEKHG7, SCG3, TRPV3, HSP90AA1, LINGO1, STK38L, TNNT3, SERPINE1, ARSB, WNT6, ELMO3, GATM, CADPS2, HLA-DPB1, TFAP2A, ONECUT2, CD300LG, IRX3, MCF2L2, TUBB2B, MRPL23, ARHGEF10L, PEX10, MFAP5, C19orf25, UPK2, CACNA1C, ZC3H3, RGMA, FOXP4, ITGB6, SNAI2, PRR5, THRAP3, GABBR1, KIFC1, LAMB3, C11orf21, SEPTIN8, MYT1L, COL1A2, KCNK12, HSPA2, CASP10, BAHD1, ELAVL4, WT1, GNPTG, ASPDH, KCNQ1, FLRT2, IGF1R, DYNC2I1, CRYBB2, PXDN, PPP1R13L, UNC5B, LRRC17, CAMK2G, CCT3, HPSE2, TBX3, ACAP3, CUX1, TMPRSS5, PRDM16, GNA12, AKAP12, TAP2, SLC25A22, CAPZB, S100A16, HOXD13, RIPK3, IL36RN, TBCD, ASPSCR1, PTPRE, TMEM212, KRT80, BRINP2, CIRSR, HPS4, TRIM39-RPP21, RADIL, CBLC, MAD1L1, PHACTR1, C2CD4D, IL36R, HLA-DOB, IGFBP5, JARID2, HOXD9, IL3, KLF1, RAMP1, KCTD5, TRIM38, SLC9D1, SLC39A2, EMILIN2, AFAP1, SLC7A5, AGAP2, MARCHF3, HOXA5, RASGRF1, EFNA3, CCDC177, ERI3, PITPNM3, EVX1, WNT5A, LPAR5, FEZF2, SLC41A3, MBP, UBASH3A, IQSEC1, PXN, ECEL1, HNF4A, SMIM5, WDFY4, MAFA, RPL13A, TNFAIP8, VAX1, SLAMF8, TMEM51, HDGFL2, ARHGAP25, FOXA3, ARHGAP39, OPCML, ABAT, PDX1, CNR2, CTSZ, FERD3L, KLHDC7A, LMO7, RGL2, KCNK9, CNKSR1, GATA1, PLEKHG6, ZBTB16, RPTOR, IRX4, GJB6, ADGRF4, SHISAL1, KRT13, HLA-A, TRIM2, HERC2, ALPK1, LAMA3, PKP3, EBF3, CARS2, PAX6, SCAND3, ADCY3, RNF222, TRIM71, KSR1, DOK7, HOXD3, CRYBB3, PPFIA1, P2RY6, CCN4, FCMR, ABR, SLC15A4, SP9, IFT38, AKAP6, FBXL16, ABCC2, ADGRL2, MRC2, GRIN2C, FOXK2, TRIT1, FXYD3, LMX1B, FES, SYNE3, EMP1, GUCA2A, SLN, COQ8A, C2orf80, SYNGAP1, S1PR4, SRC, NHSL3, TENM2, FBXO2, CASQ2, AACS, BCL9L, HTR1D, DAPP1, ZBTB7C, TNFRSF1A, DLK1, KRTDAP, POMC, ZFHX4, BTBD17, COPZ2, RASAL2, IRX5, SMYD1, TAP1, DPCD, ARID3C, ACOT7, EIPR1, CST7, KRT24, SREBF1, TNNC2, GNG4, APC2, LRTM2, AIF1, SIX1, ALX4, FABP7, COL18A1, CASP8, XRCC3, KRT8, OPLAH, RIPOR2, SMAD3, ANKFN1, SLC6A5, D2HGDH, ACER1, CELF2, FRMD4A, KCNN4, BNIPL, GPR153, PACRG, ACTG1, KRT19, CDH10, TBX1, STS, ZNF513, ACKR3, SFN, CCDC88C, TMPRSS12, NCOR2, PROM2, CACNA1H, UNCX, LY6G6C, CDKN1A, NPL, CPZ, CIT, CANT1, A2ML1, MSLN, REEP1, TRPV1, CMIP, HOXC13, RP1L1, ARHGEF10, SLC22A2, TAFA3, AGRP, ADGRA1, PAX1, FOXF2, KIAA0930, INAVA, EPB42, TRIB2, KIRREL3, CA14, KRT16, CFAP43, MGAT5B, MYF6, QPRT, EP400, ADAM15, ZFPM1, NR1H3, HOXA2, PGBD5, FOXN3, LRRFIP1, HSD17B8, RHOD, RUNX3, MGMT, ACKR2, NFASC, DRD4, ABRACL, TRIM34, ABLIM2, NMU, NKX6-1, EN1, CD59, ILDR2, FBRSL1, BIN2, TCERG1L, SHANK2, EHD1, CXCL17, U2AF1L4, KAZALD1, GDPD3, TFR2, EDRF1, GALNT9, GJD4, GTPBP4, PAX2, RFX1, ZNF217, FOXK1, AIM2, PTP4A2, YPEL5, PERP, TAGLN, INPP5B, CCDC167, LRMDA, LBX1, WNT11, WWOX, NFE2, TGM1, WNT8B, NDRG2, WBP1L, ADA2, MYL2, RCN1, COL23A1, PAX3, OSTM1, GABRP, ARID1B, SEPTIN9, METRNL, MACROD1, TUBB2A, SYNGR1, NPY, KRT6C, NEDD4L, PKNOX2, SATB2, SHOX2, SUN1, CUX2, LTBP4, ODAPH, DCBLD1, ZNF750, RGL3, ARHGAP15, VTCN1, LTBP3, CHLSN, PSCA, SLC45A4, SBNO2, SP5, FOS, LTBR, KLHDC7B, MYO7A, NCKAP1L, TMEM106B, DLG2, DGKG, DTNA, HOXB1, CD6, TNS4, PRRT1, CYRIA, SBSN, GRID1, CAMK2A, IRX1, ITPRIP, LY6G6D, DUOXA2, SPATS2, JSRP1, HOXC10, COL1A1, SEC14L1, TFAP2B, TM4SF19, HCAR1, MED12L, ACOX3, TP53AIP1, PTPRN2, SH3BP4, KLRG1, MAP1A, ZFP36L1, OTOP3, NDRG1, AXIN1, ABCC4, ASCL2, ELN, HOXC4, HAND1, FAT1, MAFK, SORL1, ENDOV, GIMAP7, PLEC, PSMB8, NCR1, WDR33, C19orf33, ADM, BMF, CSDC2, STAP2, AGO2, ASZ1, NECTIN4, CPLX1, GSDMC, SPI1, ACVR1B, MUC15, TLL2, TNXB, MSRA, HES1, ELF5
